Paper: PMC3767824
Source: Rummagene, which extracts columns of genes from supplementary tables. Genes are given as human symbols even where the study used another organism, and not in the table's order.

Column: pone.0073157.s002.doc-0-Table_S2_Information_completion_rates_and_Hardy-Weinberg_equilibrium_HWE_p-values_for_the_tSNPs; pone.0073157.s007.doc-0-Table_S6_Coverage_of_candidate_genes_on_commercial_arrays_used_in_asthma_GWAS_in_samples_of_European_ancestry_a
Caption: [26], using available re-sequencing data from European samples from different sources (Table 1 and **Table S2**)  Information, completion rates and Hardy-Weinberg equilibrium (HWE) p -values for the tSNPs. (DOC)  Click here for additional data file
Genes (5): ADRB2, CD14, MS4A2, ADAM33, IL4R
